Gene lists read by software from the paper's tables and supplementary files (Rummagene). Names were converted to human gene symbols, whatever the organism studied; row order is not kept.

Genes (18): CCL17, CCL5, CXCL10, CXCL11, CXCL13, CXCL9, IL10, IL17A, IL1RN, IL2, IL27, IL3, IL4, IL5, IL6, TIMP1, TNF, TREM1
Column: ijmsv15p0077.nxml--Protein_name
Caption: compared to control mice (Table S2), with 24 showing a > 2-fold increase (Table **3B**)  Densitometry analysis of upregulated proteins (n = 24)IL-2IL-27IL-17MIP-1betaIL-23IL-1betaIL-1raMIP-2MCP-5TIMP-1TARCIL-3TREM-1TNF-alphaIP-10MIGBLCI-TACRANTESIL-4IL-6IL-16IL-5IL-10

Paper: PMC5765742
